Source: Rummagene, which extracts columns of genes from supplementary tables. Genes are given as human symbols even where the study used another organism, and not in the table's order.

Genes (20): NANOG, IRF4, RUNX3, ZNF382, EED, RELB, ICE1, KLF5, MAX, SRF, HDAC2, MEF2A, SP1, PPARG, ZEB1, SIN3A, NR4A1, FOSL1, MAFF, SCRT2
Column: 12920_2022_Article_1412.nxml--Factor
Caption: and obtained two hundred results. Part of predicted transcription factors are shown in Table **3**  Part of BUB1B upstream transcription factors predicted by Cistrome DB ToolkitMEF2AICE1RELBSCRT2IRF4PPARGZNF382MAXMAFFRUNX3HDAC2SRFKLF5NANOGNR4A1SP1FOSL1EEDZEB1SIN3A

Paper: PMC9798722
